Gene lists read by software from the paper's tables and supplementary files (Rummagene). Names were converted to human gene symbols, whatever the organism studied; row order is not kept.

Genes (43): AIPL1 BBS2 CDHR1 CERKL CLRN1 CNGA1 CNGB1 CRB1 EYS FAM161A HK1 IFT140 IMPDH1 IMPG2 KIAA1549 KLHL7 LRAT MAK MERTK NR2E3 NRL PDE6A PDE6B PDE6G PROM1 PRPF3 PRPF31 PRPF6 PRPF8 PRPH2 RAX2 RBP3 REEP6 RHO RP1 RP2 RPE65 RPGR SNRNP200 SPATA7 TOPORS TULP1 USH2A
Column: iovs-66-12-5.nxml-Table_2-Gene

Genes (20): CERKL CNGA1 CNGB1 CRB1 EYS FAM161A KIAA1549 KLHL7 MAK NRL PDE6A PDE6B PRPF3 PRPF31 PRPF8 PRPH2 RAX2 RBP3 REEP6 RHO
Column: iovs-66-12-5_s001.pdf-0-Causative_Gene

Genes (6): RHO RP1 RP2 RPGR SNRNP200 USH2A
Column: iovs-66-12-5_s001.pdf-1-RHO

Paper: PMC12410279
